Paper: PMC3983938
Gene lists read by software from the paper's tables and supplementary files (Rummagene). Names were converted to human gene symbols, whatever the organism studied; row order is not kept.

Column: f1000research-3-4148.pdf-25-Gene
Genes (5): AGRN, HMMR, PTEN, RAD54L, TMTC2
